Paper: PMC10675769
Gene lists read by software from the paper's tables and supplementary files (Rummagene). Names were converted to human gene symbols, whatever the organism studied; row order is not kept.

Column: toxics-11-00923.nxml--Gene
Caption: the housekeeper gene. The primer sequences used in this study can be found in **Table 1**  Sequences of the primersBAXBADBCL-2PCNACDK4CDK2β-actin
Genes (5): PCNA BAD BAX CDK2 CDK4
